Paper: PMC11576984
Source: Rummagene, which extracts columns of genes from supplementary tables. Genes are given as human symbols even where the study used another organism, and not in the table's order.

Column: 41431_2024_Article_1675.nxml-Table_1-Gene_symbol
Genes (18): ABCG5, ANGPTL3, APOC3, ASXL1, DBH, DNMT3A, FES, GCK, GIGYF1, GUCY1A1, HNF1A, HNF4A, INPPL1, LDLR, NPC1L1, NPR1, PCSK9, SMAD6
